Source: Rummagene, which extracts columns of genes from supplementary tables. Genes are given as human symbols even where the study used another organism, and not in the table's order.

Genes (7): ZNF609 TTN FGFR4 POFUT3 NDP SNX29 LMO7
Column: fcell-09-619329.nxml--Parental_gene
Caption: we summarize the unique role of circRNAs in muscle development (as shown in the **Table 1**)  CircRNAs involved in muscle development and their functionBCLAF1HDAC4SRFWnt5a CaMKIIδ and Ca2+WNT3AAKT3IGF-IRIGF-II, PI3K, AKTNDKCNQ1, MRAS and SERTM1IGF-1R

Genes (6): NDP AKT3 HDAC4 WNT3A BCLAF1 SRF
Column: fcell-09-619329.nxml--miRNAs_target

Paper: PMC7973088
